Source: Rummagene, which extracts columns of genes from supplementary tables. Genes are given as human symbols even where the study used another organism, and not in the table's order.

Genes (213): AARS2, ACER3, ADD2, AFF3, ANKS1B, ANO3, APBA1, ARL3, ATP1B2, ATP5MG, AVL9, B3GALT5, BCLAF3, BHLHE22, BRF2, BRME1, C1RL, C5orf47, C6orf47, CABP7, CACHD1, CACNA1B, CALCR, CAMK2B, CAMK2N1, CAMKK1, CCNI2, CD93, CDC42EP3, CDKL4, CELA1, CEP43, CHIT1, CITED4, CLTCL1, CTBP2, DBNL, DCAF11, DDX50, DDX54, DMRTA2, EBF1, EDAR, ELOC, ENAM, ENTPD6, ENTREP1, ESPN, ESRRG, EYA2, FAM161A, FAM78B, FBLN1, FBXW4, FGF11, FYB2, GABBR2, GALNT2, GCNA, GFRA2, GGA1, GGT7, GLS2, GPM6A, GPSM1, HIP1R, HNF1B, HOXC11, HTR2A, IL15, IL16, ILDR2, INPP5J, IPCEF1, ISM1, ITGA10, KATNIP, KCNB1, KCNIP1, KCNIP3, KCTD21, KIAA0753, KIF26B, KLF8, KLHL6, KMT2E, KRTAP4-12, LIMK2, LINGO2, LRFN2, LRRC58, MAGED1, MAGED4, MAGED4B, MAMDC2, MAMSTR, MARCHF7, MARK4, MBD1, MBNL3, MBOAT7, MCAM, MCF2L2, MEN1, MFNG, MKX, MMAB, MNT, MRPL35, MRTFA, NAIF1, NEK4, NFASC, ODAPH, OS9, PADI1, PADI2, PAN2, PCDH19, PDS5A, PGCKA1, PGGT1B, PHC1, PHF14, PIGR, PLA2G3, PLEKHJ1, PLIN1, PLK3, POLR3D, POPDC1, PPM1E, PPP3CB, PRDM16, PRDM5, PRIMA1, PRKAG2, PRSS23, PTH, PTPN9, PXK, RAB39B, RAB3IP, RANBP10, REP15, RHBDL1, RIMS2, RMP64, RSPO2, SALL4, SCN2B, SDK1, SEMA4A, SFRP2, SHISA6, SINHCAF, SLC5A9, SLC9A8, SMAGP, SMYD5, SNAP29, SNX1, SOST, SOX7, SP100, SP6, SPAG7, SPHKAP, SPTBN4, SSTR1, STARD9, STEAP4, STX5, SUPV3L1, SYT2, SYT4, SYT5, SYT7, TAF7L, TBC1D22B, TBC1D8B, TBXT, TCF7, TEX19, TMC6, TMEM154, TMEM220, TMEM97, TOMM70, TRO, TRPC4AP, TSHZ1, TSPAN2, TSPAN33, TTBK1, TTBK2, TUBA4A, TYW2, UBA6, UBQLNL, UNC5A, UNK, UQCC1, USP2, VOPP1, VPS13B, VPS33B, WIZ, XKR4, YEATS2, ZC3H11A, ZNF106, ZNF22
Column: pone.0091894.s008.xls-Sheet1-Unnamed_4

Genes (211): AADACL4, ADGRB3, AKAP6, AKIRIN2, ANGPTL4, ANGPTL6, ANK1, ANKRD49, ANKRD6, ANOS1, ANTXR2, APBB3, ATP2A3, BCO1, C10orf62, C4orf33, C6, CAPN5, CCDC18, CCDC22, CCDC85A, CD160, CDADC1, CEACAM16, CHCHD3, CHML, CILP, CIZ1, CLASP2, CNGB3, CNNM4, CNOT2, CNTD1, COL6A6, CR1, CSMD2, CSRNP2, CWF19L1, CYBB, DAB2IP, DACT1, DAZL, DCAF1, DCLK3, DDX23, DEPDC4, EDN3, EHHADH, EHMT2, EIF3A, ELF2, EME1, EMP2, ENY2, EPB41L5, EPS8, FAM124B, FAM131B, FBXO40, FCRL4, FRMD7, FXR2, FYRD1, GARRE1, GIMAP4, GLIPR2, GLIS3, GOLGB1, GPC6, GPRIN1, HAPLN4, HECW1, HFE, HINFP, HNRNPC, HOXC9, HRH4, HS3ST1, HS3ST3A1, HTR2C, HTR4, IGDCC3, IL13RA1, IMPA2, IMPG2, IRAG1, IRX2, ITPK1, JAKMIP3, KCNE5, KCTD4, KDM4C, KHDRBS1, KLHL14, KNG1, LIN52, LIX1, LPIN2, LRFN1, LRRTM3, LZTR1, MAPK8IP3, MED18, MGAT3, MLLT3, MPZL2, MSN, MTCP1, MTFMT, MTUS2, MUC21, MYOZ2, NEK11, NETO1, NEUROG2, NFATC4, NIPAL3, NLRC3, NR1D1, NTM, NWD2, OLFML3, OPCML, OSBPL6, OSR2, OTP, OTUB2, PACSIN1, PAQR5, PAX8, PBX2, PHACTR3, PHF21A, PI4K2B, PICALM, PKP1, PLPPR4, PLTP, POC1B, PPP2R1A, PRKAB1, PRR15, PTPRA, PTPRT, PUS7L, RBM15, RBM17, RBMXL2, RBPMS, RIBC1, RIC8B, RIPK1, RNASE11, RTKN2, SCN8A, SCRN3, SDHC, SENP7, SIAH3, SLC16A7, SLC26A9, SLC2A12, SLC2A4, SLC30A8, SLC35E3, SLC36A2, SLC36A4, SLC48A1, SLU7, SMIM43, SORBS1, SORD, SP2, SPMIP8, SPNS2, SRI, STK17A, STXBP5L, SYNJ2, SYTL5, TBL2, TCHP, TEDDM1, TEX13B, TLL1, TMCC3, TMEM260, TMEM45B, TNFSF4, TNIK, TPST2, TRIM5, TRPA1, TTC1, TTC28, TWF1, UNC5D, UPF1, USP48, VIRMA, VTI1B, WFIKKN2, WSCD1, XKRX, YPEL5, ZNF343, ZNF396, ZNF48, ZNF536, ZNF639, ZNF764
Column: pone.0091894.s008.xls-Sheet1-Unnamed_5

Genes (211): ABCA4, ACTR10, ADAMTS19, ADAMTSL1, ADCYAP1, ADRB3, AJAP1, AMPH, ANKRD34B, AQP4, ARMCX1, ATP5PB, ATPAF1, ATXN2, B4GALT1, B4GALT4, BTN2A1, C3orf62, C6orf89, CARD11, CARF, CASKIN1, CBL, CCBE1, CCDC184, CCDC62, CDC42BPB, CDH13, CDH2, CLEC16A, CLVS1, CNKSR2, CNKSR3, CNTNAP2, COL11A1, COL14A1, COL24A1, COL4A3, CRISPLD2, CSMD1, CSMD3, CTTNBP2NL, DAGLA, DBR1, DCDC2, DDX19A, DDX19B, DERL2, DIP2A, DIP2B, DLX6, DNAJA4, DNTTIP1, DPH5, EFR3A, EFR3B, ELMO1, ETAA1, FAM174B, FBXL14, FGF5, FHDC1, FKBP3, FSTL5, FXYD3, FZD8, GABRA1, GANAB, GLIS1, GOT2, GRAMD2B, HAUS3, HCN1, HCN4, HLF, HOXB6, HPGD, HSF5, IGF2, IGSF5, INTS4, ITPRIP, KCNE4, KCNJ12, KCNQ4, KIAA1328, KLF15, LARP4B, LDB3, LMO1, LMO3, LNX2, LRBA, LRIG2, LRRC32, LRRC4, LRRK2, LYPD6, MAB21L1, MAK16, MAP4K2, MAP4K4, MAPK10, MARK1, MEGF11, MFAP3L, MLF1, MRPL49, MRS2, MTFR1, MYO15A, MYO1D, MYO1E, N4BP2L1, NELL2, NOMO3, NSG2, NSUN4, NTF3, OTOR, P2RX7, PACRGL, PARVA, PCDH1, PCDH18, PDAP1, PDCD10, PGM3, PHRF1, PLCB1, PLCD1, PLEKHA6, PLEKHG7, POU3F1, PPP1R3D, PRKCD, PRM2, PRPSAP2, PSMD12, PTPN20, PTPRN2, PXN, RAB43, RAD18, RASA2, RBM46, RGS6, RGS7, RGS7BP, RIPPLY3, RSPO1, S100A10, SCAMP3, SCN9A, SEMA3A, SEPTIN10, SEPTIN11, SETX, SH2D3C, SIX2, SLC25A37, SLC27A1, SLC38A9, SLC45A3, SLC66A2, SLC7A8, SLC8A3, SLITRK4, SLN, SMARCB1, SNX24, SOS2, SPINDOC, SPOP, SSBP3, SYNPO2L, SYT10, TBC1D14, TCF15, THAP2, TIFA, TMEM132E, TMEM86A, TMSB4X, TNFSF13, TNS1, TRAPPC10, TRDMT1, TRIM52, TRIP12, UBALD1, UBE2J1, UHRF2, UPF3A, USP33, USP38, VIT, WDFY2, WWC3, XIRP1, XKR8, ZBTB7A, ZFP2, ZFP30, ZFP82, ZFYVE1, ZNF181, ZNF470, ZNF563, ZNF568, ZNF699
Column: pone.0091894.s008.xls-Sheet1-Unnamed_6

Genes (208): ABAT, ABHD6, ABI1, ADAM19, ANK3, AP1S2, AP3B2, ATG4A, ATP6V0A2, ATP8B1, BAZ2B, BDH1, BICDL1, BRWD3, C18orf54, C22orf31, C2CD2, C7, CABLES2, CACNA1A, CADM2, CCDC71, CCK, CDC42BPG, CDK18, CEP135, CHST10, CLK4, CLPP, CLVS2, CNTNAP1, CPLANE1, CPNE8, CPSF4, CSRP2, CTLA4, DIO2, DIRAS2, DLGAP1, DLGAP3, DLL4, DLX2, DNAJC13, DYNLT4, EBF4, EHMT1, EIF3J, EPB41L1, EPB41L4A, ESRRA, ETV1, ETV6, EXOC2, F13A1, FCHSD2, FCRL1, FGF1, FGFBP3, FHIP2B, FHOD3, FNIP2, FOXN4, FRMPD4, FRYL, FZD1, GAB1, GABRP, GALNT14, GAPT, GARIN1B, GMIP, GPR3, GPRC5B, GTPBP2, HAS2, HECW2, HMBOX1, HOXC13, IFT20, INHBA, INTS2, IQSEC1, IRX5, JDP2, JMJD1C, KCNAB3, KCNK3, KCTD1, KDM1B, KIAA1217, KLHL5, KRT81, LAT, LHX4, LIPH, LIPT2, LMBRD2, LPAR1, LPL, LRP5, LRRN1, LUC7L3, LZTS1, MAB21L2, MACC1, MEAK7, MED12, MIA2, MSI1, MTMR10, MTR, MYPOP, NDST3, NDUFS4, NECAP2, NECTIN2, NEGR1, NEU1, NHLH2, NLN, NSMCE4A, NSUN7, NUDT13, OLFML2B, OSBP2, PAIP1, PATJ, PAX2, PCSK7, PCYT1B, PDE8B, PFKFB4, PFKM, PIPOX, PLCL1, PLEKHH2, PLXND1, PNMA8A, PTGDR, PTP4A3, PTPN18, RALGAPA1, RBBP4, RBM7, RBMS1, REPS2, RGS5, RIC1, RND2, RNF139, RNF170, RNF175, RNF43, ROCK1, RUMY2, SANBR, SBK1, SEMA4D, SEMA4F, SEPTIN14, SH3KBP1, SH3RF1, SKP1, SLC18A2, SLC1A3, SLC39A13, SLC4A1, SLITRK6, SORBS2, SOX10, SP8, SPOCK3, SPTB, SRRM3, SULT4A1, SYDE2, SYT3, TAFA5, TDG, TMEM121B, TMEM26, TMSB15B, TNFRSF1B, TOB2, TOM1L1, TRHDE, TRPC1, TSPAN31, UBE2E2, UBE4B, UNC80, USP30, USPL1, VAX1, VSIR, VXN, WHAMM, WSB2, YBX2, YPEL2, ZBTB43, ZC3H12A, ZC4H2, ZCCHC4, ZMIZ1, ZNF280C, ZNF579, ZNF624
Column: pone.0091894.s008.xls-Sheet1-Unnamed_7

Genes (50): ACAA2, ALDH1A3, CA12, CA2, CALML5, CDK6, CDKN2B, CGN, COBLL1, CXCL12, CYP26B1, DUSP1, E2F2, EFHD1, EFNA1, ENC1, EPAS1, ERBB2, ERMP1, FHIP2A, FOXC1, GREB1, IFIT1, IL17RB, KAT2B, KIAA0513, LYPD3, MME, MYB, NCOA7, PMEPA1, PTPRK, RAB31, RAPGEF2, RET, S100A16, SERPINB1, SOX3, SPRY1, ST8SIA4, STC2, TGFB2, TMPRSS2, TNFRSF11B, TNS3, TP53INP1, TSC22D3, UHRF1, WASL, XBP1
Column: pone.0091894.s011.xls-Sheet1-Table_S10_Validated_target_genes_of_ER-α-regulating_miRNAs_confirmed_in_MCF-7_breast_cancer_context
Caption: of ER-α-regulating miRNAs in the context of MCF-7 cells (Figure 2B and Figure 3B, **Table S10**)  Validated target genes of ER-α-regulating miRNAs confirmed in MCF-7 breast cancer context. (XLS)  Click here for additional data file

Genes (50): AKR1B10, APOBEC3B, ASCL1, ATP2B4, BCL2, BCL6, BHLHE40, BRCA2, BTG2, C6orf62, CSGALNACT2, CYBRD1, DAB2, DMD, EGLN3, EPHA2, ESR1, FHIT, GCA, GPRC5A, HNRNPA1, ITGA6, ITPRID2, KIF1B, KLC1, MACF1, MKI67, MYBL1, NDRG1, PEG10, PTBP2, RRAGD, SACS, SAT1, SCCPDH, SEMA5A, SGK1, SGK3, SHH, SLC17A5, SLC2A6, SLC7A11, SOX9, ST3GAL5, STC1, SYT1, TGFBI, THBS1, TRIM2, TXNIP
Column: pone.0091894.s011.xls-Sheet1-Unnamed_1

Genes (50): ACOX2, ACSL1, ATAD2, BLNK, CCN2, COLEC12, CTSD, CXCR4, DDX60, DHX40, DNAJC12, DPYD, EGR1, ELF3, EMP1, GINS2, GPNMB, HES1, HEY2, HNRNPAB, IGFBP3, INAVA, KLF5, KRT4, LIMCH1, MCM10, MCM7, MND1, MUC1, NR2C2AP, PCNA, PHF20L1, PHF5A, PHLDA1, PHLDA2, PPFIBP2, QKI, RAD51C, RFC4, RGL1, RNASEH2A, SFXN2, SLC1A1, STXBP3, TAGLN, TK1, TNFRSF21, TSKU, USP8, ZFP36L2
Column: pone.0091894.s011.xls-Sheet1-Unnamed_2

Genes (50): AP1G1, AP3M1, APPBP2, APPL2, CBX6, CDK19, CGGBP1, CLIP4, CSDE1, CTNNB1, CUL2, EFCAB14, EIF4G3, EPHA4, ESYT2, FBXL5, FXR1, HEATR6, HSPA4, IRF2BP2, KBTBD2, KIFAP3, KLF9, LANCL1, MON2, MYO9A, NCKAP1, NRP1, PIAS1, PPP1R2, PPP2R5E, PRICKLE2, PUM2, REEP5, RSPRY1, SCML2, SENP6, SLC35F5, SMARCA5, SPTLC1, STK38, TDRD7, TIA1, TMEM106B, TOP2B, TXNRD1, USO1, VCF1, WDFY1, ZNF148
Column: pone.0091894.s011.xls-Sheet1-Unnamed_3

Genes (49): AFTPH, APBB2, ATL2, BICRA, BIK, CASD1, CDS1, CLDN1, CSNK1A1, CSNK1G3, DHX29, DICER1, DMXL2, EDEM1, ETF1, EXOSC3, FAM107B, FBXO11, FBXO3, FUBP3, GRAMD1A, H1-10, H1-2, IDH1, JARID2, KITLG, KRT7, KTN1, LMCD1, MAL2, MCM2, MEF2D, MYO6, NFAT5, OAS1, OAT, PLCG1, PLEKHF2, PPA2, PRKCH, RBL2, RTN4, SOCS2, TAX1BP1, TM9SF3, TMED7, U2AF1, UBB, XRN2
Column: pone.0091894.s011.xls-Sheet1-Unnamed_4

Genes (50): AHNAK, ALG5, ATP6V1G1, B2M, BACC1, BASP1, BEX1, CARD19, CCDC34, CD63, CETN2, COA4, COPRS, CSTF3, CYSTM1, DESI1, DPM1, EMC7, ERH, FOXK1, GALK1, H2AC25, HLA-A, LAMTOR1, MAPK3, MRPL17, NME4, NOSIP, PFN1, PLIN3, POLR1D, PPCS, PSMB7, PSME1, PTPMT1, RAB5IF, RAC1, RIDA, RPP25L, RRAS, SDHB, SERPINH1, SFN, SKA2, THOC7, TIMM17B, TMEM14A, TPT1, WASHC3, YWHAB
Column: pone.0091894.s011.xls-Sheet1-Unnamed_5

Genes (48): AAGAB, ARL2, BAD, BLVRB, BUD31, CCDC59, CFD, CIB1, CIRBP, CNIH4, COMMD3, CRIP2, EI24, EIF6, G6PD, H2AJ, IGFBP5, ISOC2, LAMP1, LYSET, MCRIP2, MGST3, MIX23, MMP9, MPC1, MPV17, MRPL18, MYL12A, NDUFB5, NME1, NUP62, PARK7, PIGF, PLGRKT, POLR2G, PPIC, RHOC, RPS14, S100A14, SH3BGRL3, TAGLN2, TIMM23, TOMM22, TRAPPC6A, TSEN34, UBQLN1, UQCRFS1, ZNHIT1
Column: pone.0091894.s011.xls-Sheet1-Unnamed_6

Genes (50): AAMDC, APRT, ARF5, ATP6V0B, ATP6V1F, BCL2L2, BTF3, CAPNS1, CRABP2, DCTN3, DCTPP1, DDT, DYNLL2, EIF4E2, GLRX, GTF2IRD2B, H2AC19, HNRNPUL1, HSD17B10, LITAF, MARCKS, MGST1, MIDN, MRPL24, MRPL40, NDUFA7, POLR2H, POMP, PPP1R14B, PRDX1, PTPRF, PTRH2, PYM1, RAB32, RPS24, SEC61B, SFT2D1, SOD1, SS18L2, TAF10, TMEM208, TPRKB, TRIOBP, TRIR, U2AF2, UFC1, VKORC1, VPS35, WBP2, ZBTB4
Column: pone.0091894.s011.xls-Sheet1-Unnamed_7

Genes (49): AK2, ANAPC11, ATP5PO, ATP6V0E1, BATF, CIAO2A, CLTB, CMC2, COX5A, DPY30, EMC6, GABARAPL2, GTF2A2, H2AC20, H2BC5, ISCU, MCUR1, METRN, MRPL58, MRPS12, MRPS17, MRPS18B, MTHFS, NDUFB11, NDUFS7, NDUFS8, PABPN1, PAXX, PFDN5, POLR2F, PRRT3, RNF7, RPS16, RPS7, RTL8C, S100A9, SLC35B2, SNRPA1, SNRPB2, SRP19, TCEAL4, TFPT, TIMP1, TMEM167A, TMEM60, UBE2C, UBE2E1, UXT, WDR83OS
Column: pone.0091894.s011.xls-Sheet1-Unnamed_8

Genes (50): ABRACL, ATP5MC1, ATP5MC2, ATP5MJ, BAX, BEX3, BRK1, CHCHD1, COX6B1, CST3, DAD1, DBNDD2, DCXR, DYNLRB1, DYNLT1, EBPL, FAU, GNG5, GPX4, H2AC18, H3-3A, IFI6, KIF5B, MALSU1, MATR3, MB, MEA1, MGP, MRPL22, MRPL27, MRPS15, MRPS24, MRPS28, MYH9, NENF, PCLAF, PEDS1-UBE2V1, POLE4, PXMP2, RPL17, RPL27A, RPS27L, RTL8A, SF3B6, SNRPC, TSPO, UCHL3, VAMP8, ZNF428, ZNRD2
Column: pone.0091894.s011.xls-Sheet1-Unnamed_9

Genes (50): ACBD3, BOLA2, CCNDBP1, CITED2, CLIP1, COX14, COX7B, COX8A, COXFA4, CYRIB, DAAM1, DDIT4, DENND11, EIF4G2, FKBP2, H1-0, H4C12, H4C3, ID2, IFIH1, IFITM3, IGFBP4, ITGB1, LSM3, MIF, NCOA3, NDUFA13, NDUFA2, NEBL, NET1, PEBP1, PLK2, PRKAR1A, PTPN12, RAD21, RASA1, RPA3, RPL38, RPLP1, S100P, SCYL2, SEC61G, SERF2, SERINC1, SNX6, TENT2, TMSB10, TXNDC17, UBL5, UQCRQ
Column: pone.0091894.s011.xls-Sheet1-Unnamed_10

Genes (46): ACVR1, ANXA3, ARHGAP12, ASAP1, ATOSA, BCL2L1, BMPR2, BTG1, CAB39, CAST, DCP2, EFNB2, ERBB3, FOXJ3, GRB14, HBP1, ID3, ITGAV, KDM5B, KIDINS220, KLHL24, LCOR, MXD4, MYO1B, NBEA, NHSL3, NT5E, PARP9, PJA2, PTGER4, RAPGEF6, RASD1, RB1CC1, RND3, RNF19A, RSRP1, SCAMP1, SH3BP4, SHROOM3, SLC4A7, TACC1, TBC1D9, TGFB3, TMEM135, ZDHHC7, ZNF217
Column: pone.0091894.s011.xls-Sheet1-Unnamed_11

Genes (136): ACAA2, ACHE, ADORA1, ALDH1A3, ARHGAP12, ATOSA, BCAR3, BCAS1, BCL2L1, BTG1, CA12, CA2, CA5B, CAB39, CALCR, CALML5, CAST, CCNG2, CDC45, CDK6, CDKN2B, CFTR, CGN, COBLL1, CXCL12, CYP26B1, DKK1, DMRTA1, DRAM1, DUSP1, E2F2, EFEMP1, EFHD1, EFNA1, ENC1, EPAS1, ERBB2, ERMP1, FHIP2A, FOXC1, GABBR2, GPR160, GRB14, GREB1, GRHL3, HBP1, HCAR1, HOPX, ID3, IFIT1, IL17RB, ITGAV, KAT2B, KIAA0513, KIDINS220, KLHL24, KLHL5, KRT13, KRT80, KRT86, KYNU, LGALS8, LYPD3, MATN2, MME, MXD4, MYADM, MYB, MYO1B, N4BP3, NBEA, NCOA7, NHSL3, NT5E, NUAK1, NUDT7, OAS2, OXTR, PARP9, PGM5, PJA2, PKIB, PLAC1, PLCB1, PMEPA1, PPL, PTGER4, PTPRK, RAB27B, RAB31, RAP1GAP, RAPGEF2, RAPGEF6, RASD1, RCAN1, RET, RFTN1, RLN2, RSRP1, S100A16, S1PR3, SAMD9, SERPINB1, SH3BP4, SHISA2, SHROOM3, SLC2A10, SLC31A2, SLX9, SOX3, SPRY1, ST8SIA4, STC2, SYTL4, TBC1D9, TFF1, TGFB2, TGFB3, TMEM135, TMPRSS2, TNFRSF11B, TNS3, TP53INP1, TPD52L1, TRIQK, TSC22D3, TUBA3D, TUFT1, UHRF1, VAMP5, VTCN1, WASL, XBP1, YPEL5, ZDHHC7, ZNF217
Column: pone.0091894.s009.xls-Sheet1-Table_S8_Significantly_differential_genes_identified_from_transcriptional_microarray_data_No_E-MTAB-1196
Caption: 1580 significantly differential genes were identified from untreated and drug-treated MCF-7 cells (No. E-MTAB-1196, **Table S8**)  Significantly differential genes identified from transcriptional microarray data (No. E-MTAB-1196). (XLS)  Click here for additional data file

Genes (129): ACOX2, ALYREF, AP1G1, AP3M1, APPBP2, APPL2, ARHGEF16, CBX6, CDK19, CDS1, CENPM, CENPN, CERT1, CGGBP1, CLIP4, CMSS1, CMTR2, CNST, CPNE3, CSDE1, CSNK1G3, CTNNB1, CTSD, CUL2, CYFIP2, CYP1A1, DDX60, DENND1B, DHX29, DHX36, DHX40, DICER1, DLD, DNAJC12, EDEM1, EFCAB14, EIF4G3, ENPP1, EPHA4, ESYT2, FAM107B, FAM149B1, FAM174B, FBXL5, FBXO3, FERMT2, FXR1, GINS2, GLA, GLUD1, HEATR6, HEY2, HNRNPAB, HSPA4, IFNGR1, IGDCC3, IMP4, INTS6, IRF2BP2, KBTBD2, KIFAP3, KLF9, LANCL1, LMBRD1, LNPEP, MAL2, MCM10, MCM7, MED23, MND1, MOB4, MON2, MTFP1, MYO6, MYO9A, NCKAP1, NR2C2AP, NRP1, NTMT1, NXT1, OSBPL9, PHF20L1, PHLDA2, PIAS1, PPM1A, PPP1R2, PPP1R21, PPP2R5E, PPP3CB, PRICKLE2, PUM2, PWWP3B, RAD51C, REEP5, RFC4, RNASEH2A, ROCK2, RRM2B, RSPRY1, RYK, SCML2, SELENOT, SENP6, SLC35F5, SMARCA5, SPTLC1, STK38, STXBP3, TAX1BP1, TDG, TDRD7, TIA1, TK1, TLK2, TMEM106B, TOP2B, TRAPPC11, TRIM24, TXNRD1, UBR2, USO1, USP32, USP8, VCF1, WDFY1, ZBED5, ZNF148, ZNF322, ZNF627
Column: pone.0091894.s009.xls-Sheet1-Unnamed_1

Genes (89): ANK3, APBB2, ARSD, ATP6V1G1, BEX1, BICRA, BIK, C18orf21, C1orf35, CALR, CARD19, CASD1, CD63, CHD6, CLDN1, CLPP, COMMD4, CSTF3, CUEDC2, DHX32, DMXL2, DUSP23, ETF1, EXOC1, EXOSC3, FAAP20, FKBP3, FRMD6, FUBP3, GALNT10, GOLGB1, H1-10, H1-2, HPS3, IDH1, IFI35, INHBB, JARID2, KITLG, KLHDC2, KRT7, KTN1, LMCD1, LSM10, LSM2, MCM2, MCTS1, MEF2D, MRPL12, NAMPT, NBL1, NFAT5, NOL7, NPM3, NUDT5, OAS1, OAT, PAFAH1B3, PCGF1, PCNX1, PCP4, PLCG1, PLEKHF2, PPA2, PRKCH, PSD3, PTMA, RBL2, REXO2, RPL32, RPL5, RPL8, RPS27A, RTN4, SKA2, SLC29A1, SOCS2, SUMO2, SYTL2, TAPBP, TATDN1, TM9SF3, TMED7, U2AF1, UBB, XRN2, YWHAB, ZDHHC12, ZFAND2A
Column: pone.0091894.s009.xls-Sheet1-Unnamed_2

Genes (96): AHNAK, ALG5, ANAPC15, ASCL2, B2M, BACC1, BASP1, BORCS7, CCDC34, CD58, CDC26, CEP15, CETN2, CLIC1, CNIH4, CNPY2, COA4, COPRS, COX4I1, CRIP2, CYC1, CYSTM1, DESI1, DNPH1, DPM1, DRAP1, ELOF1, EMC7, ERH, FAM241B, FLYWCH2, FOXK1, G6PD, GAGE12I, GEMIN6, GGCT, H2AC25, HDDC2, HLA-A, ISG20, JTB, LAMTOR1, MAGOH, MAPK3, MORN2, MRPL14, MRPL17, MRPL35, MTCP1, MYL12A, NAA38, NAXE, NME4, NOP16, NOSIP, PFN1, PGLS, PLGRKT, PLIN3, POLR1D, PPCS, PPIAL4A, PSENEN, PSMA3, PSMB7, PSME1, PTPMT1, PTRH1, RAB5IF, RAC1, RBM42, RIDA, RPL37A, RPLP2, RPP25L, RPS10, RPS4X, RPS6, RRAS, SDHB, SERPINH1, SFN, SMIM19, SPCS3, TBCB, THOC7, TIMM17B, TMBIM4, TMEM14A, TMEM205, TMEM208, TPT1, UBQLN1, VPS29, WASHC3, ZNF280D
Column: pone.0091894.s009.xls-Sheet1-Unnamed_3

Genes (99): ACYP2, ANAPC10, ARL2, BLVRB, CARHSP1, CCDC167, CCDC59, CENPW, CIB1, CIRBP, CLEC11A, CNPPD1, CNPY2, COMMD3, COMMD5, COMTD1, CSNK2B, CZIB, DMAC2L, DNASE1L1, DNLZ, EEF1E1, EIF6, EMG1, EXOSC4, F12, FIS1, FRG1, GAGE12J, GAGE5, GUK1, H2BC12, HEBP1, HEBP2, HNRNPUL2, ISOC2, KPNB1, LAMP1, LSM4, LYPLAL1, METTL26, MGMT, MGST3, MKKS, MPC1, MPV17, MRPL23, MRPL32, MRPL43, MRPL51, MYL6B, NDUFB9, NFU1, NFX1, NME1, NME3, NOPCHAP1, NTPCR, NUDT14, NUP62, NUTF2, OCEL1, PARK7, PIGF, POLR2G, PPDPF, PPIC, PPIH, PPP1R35, PSMA5, PSMB4, PSMG2, PTTG1, RHOC, RPS12, RPS14, RPS3A, RPS5, RTRAF, SARNP, SCAND1, SDHAF1, SEC11C, SH3BGRL3, TMEM14B, TMEM54, TRAPPC2L, TRAPPC4, TRMT112, TSEN34, UBE2L6, UBE2T, UQCC4, UQCR10, UQCRFS1, WRNIP1, ZMYM6, ZNF593, ZNHIT1
Column: pone.0091894.s009.xls-Sheet1-Unnamed_4

Genes (102): AAGAB, ALKBH7, ANTKMT, APRT, ARPC3, ATP5MK, ATP6V0B, ATP6V1F, ATRAID, AURKAIP1, BAD, BTF3, BUD31, C1orf50, CAMK2N1, CAPNS1, CD99, CETN3, CFD, COPE, COX6A1, CWC15, CYSRT1, DCTN3, DCTPP1, DDT, DPCD, EIF4E2, ENSA, ETFB, EXOSC5, FKBP11, GTF2H5, GTF2IRD2B, GTF3C6, H2AC19, H2AJ, HES4, HILPDA, HSD17B10, IFI27L2, IGFBP5, KRT81, LAMTOR5, LYSET, MARCKS, MCRIP2, METTL5, MIX23, MMP9, MRPL18, MRPL40, MRPL41, MRPS33, NDUFA7, NDUFA8, NDUFB10, NDUFB5, NDUFV2, NME1-NME2, NSA2, OSTC, PDCD5, PIN1, POLR2L, POLR3K, POMP, PRDX1, PRDX2, PRDX5, PSMA6, PSMB2, PSMB6, PTPRF, RAB32, RGS10, RPL11, RPL6, RPL7, RPL7A, RPS11, RPS27L, RPS8, S100A14, SELENOK, SF3B5, SMUG1, SNRNP25, SSR4, STX8, TAF10, TAGLN2, TMEM208, TMUB1, TNFRSF12A, TOMM22, TRAPPC1, TRAPPC6A, TRIR, U2AF2, UFC1, VKORC1
Column: pone.0091894.s009.xls-Sheet1-Unnamed_5

Genes (117): AAMDC, AK2, ANKRD39, ARF5, ATP5F1D, ATP5MJ, ATP6V0E1, BATF, BCAS3, BCL2L2, BST2, CDKN3, CHCHD2, CLDN7, CMC1, COMMD1, COX5A, COX6C, CRABP2, CRB3, DYNLL2, EIF3G, EMC4, EMC6, ERCC1, FTL, GABARAPL2, GCHFR, GOLT1A, GSTT1, GTF2A2, H2AC20, H2AZ1, HIGD2A, HNRNPUL1, HSD17B10, HSPE1, LAMTOR2, LAMTOR4, LDOC1, LGALS1, LITAF, MCUR1, METRN, MGST1, MIDN, MRPL11, MRPL20, MRPL21, MRPL24, MRPL33, MRPL50, MRPL54, MRPS17, MRPS18B, MRPS23, MTHFS, NAA10, NACA, NDUFAF3, NDUFAF6, NDUFS3, NDUFS7, NEDD8, NT5C, PABPN1, PFDN5, PIGP, PLA2G1B, PMVK, POLR2H, POP7, PPP1R14B, PRDX4, PSMB3, PTRH2, PTRHD1, PTS, PYM1, RNASEK, RNF7, RPL12, RPL18A, RPL30, RPL31, RPL39L, RPL9, RPS13, RPS15, RPS17, RPS24, RTL8C, SCNM1, SEC61B, SELENOW, SFT2D1, SNRPB2, SOD1, SPDEF, SS18L2, SWI5, TCEAL4, TIMP1, TLE5, TMEM134, TMEM147, TMEM14C, TMEM179B, TMEM60, TOMM6, TPRKB, UBE2G2, VPS35, WBP2, ZBTB4, ZMAT5, ZNHIT3
Column: pone.0091894.s009.xls-Sheet1-Unnamed_6

Genes (108): ACOT13, ANAPC11, AP2S1, ATP5IF1, ATP5PD, ATP5PO, BCL7C, BEX3, BRI3, CIAO2A, CIAO2B, CISD1, CKS2, CLTB, CMC2, CST3, CYB5A, DAD1, DBI, DDA1, DEF8, DGUOK, DPY30, EBPL, EEF1AKMT1, ERP29, FAM174C, FDX2, GAGE12G, GAGE2B, GAR1, GSTO1, H2BC5, HINT2, IAH1, ICAM3, IFI27, INO80C, ISCU, ISG15, ITGAE, KRTCAP2, LAGE3, LAMTOR2, LRRC26, LSM5, LY6E, MALSU1, MANF, MDK, MGP, MRPL27, MRPL36, MRPL55, MRPL58, MRPS11, MRPS12, MT1F, NDUFAB1, NDUFAF2, NDUFB11, NDUFB6, NDUFS4, NDUFS5, NDUFS8, NUDT22, PAXX, PFDN6, PIERCE1, PITX1, POLR1H, POLR2F, POLR2J3, PRRT3, PSME2, PSMG1, PSMG4, PYCARD, RAB25, REX1BD, RPL10A, RPL14, RPL21, RPL23A, RPL29, RPS16, RPS18, RPS7, RTL8A, S100A10, S100A9, SDF2L1, SIVA1, SLC35B2, SNRPA1, SRP19, TCEAL3, TIMM9, TMEM126A, TMEM141, TMEM167A, TOMM5, UBA52, UBE2C, UBE2E1, UQCRH, UXT, ZNF329
Column: pone.0091894.s009.xls-Sheet1-Unnamed_7

Genes (106): ABRACL, APOD, ATP5MC1, ATP5MC2, ATP6V0C, BANF1, BAX, BRK1, C19orf53, CHCHD1, CHCHD2, CHCHD5, CKLF, CKS1B, CLIC3, COA3, COX16, COX6B1, CSTB, CUTA, CYBA, DBNDD2, DCXR, DPH3, DYNLRB1, DYNLT2B, EDF1, EFCAB11, EIF1B, EIF3K, ENY2, EXOSC1, FAU, FBL, GNG5, GPX4, H2AC18, H3-3A, HCFC1R1, HINT1, IFI6, IFITM1, IFITM2, IFT25, IFT43, KRT10, KXD1, LMTK3, MB, MDP1, MEA1, MRPL13, MRPL22, MRPL34, MRPS15, MRPS21, MRPS24, MRPS6, MSRB2, MYH9, MYL6, NDUFA11, NDUFA12, NDUFB8, NENF, NHP2, NME2, OCIAD2, OLFM1, PCLAF, PEDS1-UBE2V1, PHPT1, PNKD, POLE4, POP5, PSMB10, PXMP2, RABAC1, RBIS, RPL17, RPL19, RPL24, RPL26L1, RPL27A, RPL35, RPS9, S100A11, SERF1B, SF3B6, SMIM11, SNRPC, SNRPD2, SPCS1, SRP14, SSBP1, SVBP, TBCA, TMEM160, TMEM191B, TMEM219, TSPO, UCHL3, VAMP8, VPS28, ZNF428, ZNRD2
Column: pone.0091894.s009.xls-Sheet1-Unnamed_8

Genes (77): ATOX1, ATP5F1E, ATP5MF, ATP5MG, BLOC1S1, BOLA2, BOLA3, C12orf57, C19orf33, C1orf53, COMMD6, COX14, COX17, COX5B, COX7A2, COX7B, COX7C, COX8A, COXFA4, EIF4G2, FKBP2, H1-0, H4C12, IFITM3, IGFBP4, ITGB1, KIF5B, LSM3, LSM7, MATR3, MICOS13, MIF, MRPL53, MRPS18C, MT1A, MT1X, MT2A, NDUFA13, NDUFA2, NDUFB2, NDUFB3, NDUFB7, NDUFC1, NET1, NICOL1, NOP10, PCBD1, PEBP1, POLR2I, PRPF19, RBX1, RPA3, RPL34, RPLP1, RPS15A, RPS21, RPS27, RPS28, S100A6, SEC61G, SERF2, SLC25A24, SLIRP, SNRPF, SNRPG, SNX6, TMA7, TMEM256, TMEM258, TMSB10, TSTD1, TXNDC17, UBL5, UQCC2, UQCRB, UQCRQ, XPOT
Column: pone.0091894.s009.xls-Sheet1-Unnamed_9

Genes (115): ACBD3, ACTR1B, ACVR1, AFTPH, AGR2, ANXA3, ASAP1, ATAD2, ATL2, ATP5ME, BMPR2, CCNDBP1, CEACAM6, CHMP2A, CITED2, CLIP1, COG3, CPE, CSNK1A1, CYRIB, DAAM1, DCP2, DDIT4, DENND11, DIP2B, DPM3, DYNLL1, DYNLRB2, DYNLT1, ECI1, EEF1B2, EFNB2, EI24, ERBB3, FBXO11, FEZ2, FOXJ3, FUNDC1, GAGE4, GALK1, GLRX, GRAMD1A, GSTK1, H4C3, HACD1, HOXC13, ID2, IFIH1, KDM5B, LCOR, LRP10, LRRC1, MARCHF7, MCEE, MGST2, MIMS2, MPZL2, MRPS28, N4BP2L2, NCOA3, NDUFA3, NEBL, PCNA, PHF5A, PICALM, PLAAT3, PLK2, PRICKLE4, PRKAR1A, PTPN12, RAD21, RANBP1, RASA1, RB1CC1, RND3, RNF150, RNF181, RNF19A, ROMO1, RPL36, RPL38, RPP21, RPS19BP1, RPS20, RPS26, RPS29, S100A13, S100P, SCAMP1, SCYL2, SERINC1, SFXN2, SLC39A4, SLC4A7, SPTSSB, SURF1, TACC1, TECR, TENT2, TFF3, TFPT, TIMM23, TMEM126B, TOMM7, TRAPPC5, TRIOBP, TSC22D1, TSKU, UPF2, VIRMA, WDR83OS, WSB2, YBEY, YPEL3, ZNF511
Column: pone.0091894.s009.xls-Sheet1-Unnamed_10

Genes (20): ALDH1A3, BCAS1, CAPN2, CEACAM6, CYP4B1, EMP1, GABBR2, GPNMB, HCAR3, HMGCS2, IGFBP3, KRT23, KRT4, OLFML3, PSCA, QKI, S100P, UPK1A, UPK3B, VGLL1
Column: pone.0091894.s010.xls-Sheet1-Table_S9_Significantly_differential_genes_identified_from_transcriptional_microarray_data_No_E-GEOD-10061
Caption: S8, and 219 genes were identified from untreated and ER-α knockdown MCF-7 cells (E-GEOD-10061, **Table S9**)  Significantly differential genes identified from transcriptional microarray data (No. E-GEOD-10061). (XLS)  Click here for additional data file

Genes (20): ADCY1, ATP2B4, BRCA2, CSGALNACT2, GCA, KIF1B, KLC1, MACF1, MYBL1, MYRIP, NPY1R, PEG10, PTBP2, RLN2, SACS, SGK1, STC1, SYT1, TMA16, TMPRSS3
Column: pone.0091894.s010.xls-Sheet1-Unnamed_1

Genes (20): BCL2, C6orf62, CALCR, CXCL12, ESR1, GFRA1, GREB1, HEY2, HNRNPA1, ITPRID2, LRRC49, LUM, MKI67, MLLT11, PGR, RETREG1, SEMA3D, SLC7A11, SULF1, THBS1
Column: pone.0091894.s010.xls-Sheet1-Unnamed_2

Genes (20): ASCL1, ATP2C2, BATF, BHLHE40, CLDN9, CRAT, CRYM, DMD, FHIT, GPRC5A, KMO, PGCKA1, PPL, PRSS8, SAT1, SEMA5A, SGK3, SLC29A3, TXNIP, ZNF750
Column: pone.0091894.s010.xls-Sheet1-Unnamed_3

Genes (19): ACP6, AKR1B10, APOBEC3B, CYBRD1, DHRS2, EFHD1, EPHA2, GOLM1, GPR143, IGFBP5, KAT2B, LDLRAD4, LXN, PALMD, PKP1, PTGER4, RAB27B, RABGAP1L, TRIM2
Column: pone.0091894.s010.xls-Sheet1-Unnamed_4

Genes (20): A2M, ALCAM, CTSA, ELF5, EPS8L1, HSD17B11, KLHL24, LY6E, MGLL, MPZL2, MSX2, PSMB10, RRAGD, SCCPDH, SLC2A6, SLIT1, SOX9, ST3GAL5, STAT4, TGFBI
Column: pone.0091894.s010.xls-Sheet1-Unnamed_5

Genes (20): ABLIM3, ACAA2, BCL6, BTG2, CAMK2N1, CLDN1, DAB2, EGLN3, FGF13, FMO5, GATM, GDF15, LMO2, MUC1, NDRG1, RCAN1, SH3YL1, SPRY1, UAP1L1, VAMP5
Column: pone.0091894.s010.xls-Sheet1-Unnamed_6

Genes (20): ACSL1, ASAH1, BCL2L1, BLNK, CCNG2, CDC42EP3, CSTA, DHRS3, GDPD3, KLK6, KRT86, LIMCH1, PCP4, PHLDA1, PLLP, PPP1R3C, RGL1, SLC1A1, SMAGP, TNS3
Column: pone.0091894.s010.xls-Sheet1-Unnamed_7

Genes (20): ABCG1, ARHGDIB, CAST, CTSH, DDIT4, DPYD, ELF3, HES1, INAVA, KIAA0513, KLF5, KRT7, MACROH2A1, NUPR1, PZP, SLC2A10, SLC31A2, STON1, TM4SF1, ZFP36L2
Column: pone.0091894.s010.xls-Sheet1-Unnamed_8

Genes (18): ABCC4, ALDH3B2, CCN2, COLEC12, CXCR4, DIO1, EHF, EPAS1, IL1R1, KRT20, MAFF, MGP, RAB26, TAGLN, TMPRSS2, TNFRSF21, TSC22D3, UPK2
Column: pone.0091894.s010.xls-Sheet1-Unnamed_9

Genes (19): ABCC3, AQP3, CALML5, DRAM1, EGR1, FAM13A, GALNT12, GPER1, GRAMD2B, GSTM4, ITGA6, MALL, MAOA, PPFIBP2, RFTN1, SHH, SLC17A5, ST6GALNAC2, VTCN1
Column: pone.0091894.s010.xls-Sheet1-Unnamed_10

Paper: PMC3948898 (part 3 of 3)
